Paper: PMC9214785
Gene lists read by software from the paper's tables and supplementary files (Rummagene). Names were converted to human gene symbols, whatever the organism studied; row order is not kept.

Column: cvab210_supplementary_data.docx-9-Hsa-miR-16
Caption: 3000 as per the manufacturer’s protocol. miR-16 and miR-26a up-regulation were validated by PCR (**Supplementary material**)  Click here for additional data file
Genes (33): ADRB2 GNAI3 CACNA1E GRK2 SNAP25 MAP2K3 VAMP1 CACNB4 PRKCZ PHKG2 ADRA2A PRKCA GNAL PHKA1 CACNA1B RGS3 CACNB1 MKNK1 ADCY1 GNB1 GRM4 ITPR1 CDC42 GNG12 VAMP8 MAP3K4 HTR4 GYS1 SSR1 SSTR3 MAPK3 PRKAR2A CREB5

Column: cvab210_supplementary_data.docx-10-Hsa-miR-26a
Caption: 3000 as per the manufacturer’s protocol. miR-16 and miR-26a up-regulation were validated by PCR (**Supplementary material**)  Click here for additional data file
Genes (29): CACNB2 SSR1 GRK2 CREBBP CLTC STX3 RGS4 GSK3B PLCB1 PRKCQ SNAP29 ADCY6 GPSM1 PRKCB TAB2 MEF2C GRM1 GPSM2 PRKX VAMP1 PRKCD CACNA1C RAP1A ADCY2 PYGL CACNB4 MEF2D MKNK2 ITPR1
